Paper: PMC8389254
Gene lists read by software from the paper's tables and supplementary files (Rummagene). Names were converted to human gene symbols, whatever the organism studied; row order is not kept.

Column: biology-10-00723.nxml--Unnamed_1
Caption: been validated and >250 HIF-1α targets have been proposed based on an integrative approach (**Table 1**)  HIF-1α-target genes. Table summarizing HIF-1α transcriptional targets adapted from Dengler et al., 2014. There are over 70 known direct HIF-1α target genes that function in cell physiological processes. The table is not an exhaustive list of all HIF-1α targets. A more comprehensive list of these genes can be found in Dengler et al., 2014CPIGF2CDKN1BMCL1SOD2GAPDHMXI1
Genes (12): NT5E, TERT, PPARGC1A, BHLHE40, HMOX1, ADM, SLC6A3, EDN1, ALDOA, TFF3, POU5F1, SLC2A2

Column: biology-10-00723.nxml--Unnamed_2
Genes (11): EPO, EDN1, GPI, ANGPT1, MYC, ALDOC, TERT, MET, LEP, TH, GPX3

Column: biology-10-00723.nxml--Unnamed_3
Genes (12): CHCHD4, HK1, CCN2, NR4A1, HMOX1, ANGPT2, WT1, FECH, TGFA, CA9, BNIP3L, NOS2

Column: biology-10-00723.nxml--Unnamed_4
Genes (11): ENG, PMAIP1, DDIT4, VEGFA, KDR, NOS3, HK2, LONP1, NPPA, HIGD1A, GPI

Column: biology-10-00723.nxml--Unnamed_5
Genes (7): LDHA, CDKN1A, ENO1, FLT1, MGARP, CYBB, ID2

Column: biology-10-00723.nxml--Unnamed_6
Genes (7): CP, MCL1, IGF2, MXI1, GAPDH, SOD2, CDKN1B
